Paper: PMC10897330
Gene lists read by software from the paper's tables and supplementary files (Rummagene). Names were converted to human gene symbols, whatever the organism studied; row order is not kept.

Column: 41467_2024_46118_MOESM1_ESM.pdf-23-Supplementary_Table_9_Primers_for_real-time_PCR
Genes (12): ALDOA, ALDOC, ARG1, GAPDH, IL10, LDHA, OSM, PFKFB2, PFKFB3, PFKL, PKM, SLC2A1
